Source: Rummagene, which extracts columns of genes from supplementary tables. Genes are given as human symbols even where the study used another organism, and not in the table's order.

Genes (20): ANXA2, CAVIN1, EIF5A, HNRNPH1, HNRNPK, NNMT, NPM1, NR2C2, PGRMC1, PPBP, PRKCSH, RPSA, SBK3, SCML2, SET, STMN1, TUBA1B, TUBB, UCHL1, VIM
Column: pone.0093439.pdf-0-Unnamed_1

Paper: PMC3991573
